Paper: PMC8085184
Source: Rummagene, which extracts columns of genes from supplementary tables. Genes are given as human symbols even where the study used another organism, and not in the table's order.

Column: v1.xml-TABLE_1-Gene
Genes (8): CAT, CCL2, DHFR, HMOX1, IL6, NOS1, NOS3, TLR4
